Source: Rummagene, which extracts columns of genes from supplementary tables. Genes are given as human symbols even where the study used another organism, and not in the table's order.

Genes (484): TSNAX, PRAME, CENPH, DMRTA1, HMMR, FOXM1, SEC61A1, MACROH2A1, PPAT, SYNPO2, EPHA4, CDCA3, TGFB1I1, TGFB3, MCAM, THSD4, FECH, EME1, ZWINT, S100A6, TNXB, ZNF22, MTCH2, ARHGAP25, NEIL2, MAK16, EXO1, FGR, ESCO2, IFNLR1, SFXN1, SMARCA1, CCNB2, C3, PLEKHB1, MMP2, TIGD2, C1QTNF1, ORC1, HDAC9, C1QBP, PRC1, MIMS2, GLIS3, NCAPG2, PLTP, PCCB, FNDC10, THSD1, E2F8, RPF2, CACYBP, MYBL2, FLT3LG, CDCA2, CDCA8, KIF14, DPYD, DST, CDC20, SCML2, LDHD, POLDIP2, ANXA1, CCNF, LAMA2, NCAPD2, C1S, TNFSF12, RAD51AP1, CENPS, DDIAS, AKT3, SLC22A4, CDC50B, CENPU, IGFBP4, GFM2, KIF11, BUB1, ACE, MGP, IL7, NEK2, RRM2, LMO7, LHFPL6, GTF2H2C, JAK1, ZNF619, MAGEA10, PIMREG, NBL1, SPC24, AMPD3, TIMELESS, FBXO32, NDC1, DTL, LRRC8D, SMKR1, FUNDC1, ATP5F1B, NUDT19, ANLN, FBN1, FBXO28, CCT2, ZNF594, SSX2IP, KIAA1755, JAK3, MARS2, CKAP2, THEMIS2, NKIRAS2, CLSPN, YWHAE, C3AR1, CNN3, ACCS, CHEK1, ARHGAP11A, POGLUT3, NPR2, KNL1, CERCAM, MYH11, COL4A1, LDB2, DARS2, WNK4, LYRM7, FIGNL1, CCN2, EGR2, GINS4, FAM171B, HOGA1, CSPG4, SKA1, SLC25A33, DBT, NETO2, SLC35D1, TFCP2, ZNF232, VTA1, STAT6, OLFML3, NID2, MME, TIE1, MAGEF1, DOCK2, CCNE1, FBP1, DACT1, GAGE1, SULF1, HSPA1A, RUMY2, SOCS3, ETFA, HTR2C, GTPBP4, EFEMP2, TICRR, PTTG1, GINS1, NSUN7, OBSL1, SPON1, FANCA, ANXA3, TMEM52, COL15A1, PXDC1, TNS3, LOXL4, NOLC1, TCAIM, RCN2, EZH2, HNMT, TRAF1, GTF2H2, NEXN, KIF2C, XPOT, NRP2, ME3, HEATR4, CNOT7, CSAG3, UBE2T, SLC2A10, HJURP, DHFR, CYBRD1, SLAMF8, TNC, GAGE12F, AIF1L, CD109, POLR3K, OIP5, SLC25A11, HASPIN, KPNA2, MCM10, JPH2, CENPE, BACH2, ARHGEF28, FAHD1, UQCRFS1, ZNF630, NDUFAB1, NSUN4, PSAT1, PBK, FANCI, CDC6, COL6A3, ACVRL1, SERPING1, RPL22L1, WIPF1, SHCBP1, CSAG1, FCGRT, PLSCR4, WNT5B, ABCA8, MAGEA2, SPDL1, NUP88, BUB1B, APOE, BRCA1, GRK1, CDT1, OSR1, RFC4, CNDP2, TIMM17A, MAP6, TAGAP, PLK4, WDHD1, NCAPH, TAF9, CTHRC1, RUVBL1, FRAT2, FAT4, CREB3L1, AEBP1, PDGFRA, NEIL3, TMEM97, PRX, SYNE1, CDC7, SPEG, BARD1, UQCRC2, CENPI, CEP152, PAICS, AURKB, ANTXR2, DES, FBLIM1, TIMP1, PHLDB2, SNRNP48, PIGW, C4A, ANXA2, BACE2, SAMD4A, PLK1, YTHDF2, HMCN1, RPF1, PAMR1, LGALS3, TCP1, SPTBN1, PLIN2, FEN1, CSF1R, YIF1B, CMTM3, SKA3, ATP5F1A, SYNJ2, RBMS1, ACTG2, NUF2, MRPL30, JPT1, PARD3, NETO1, NID1, DIAPH3, DGKB, CFH, RACGAP1, LMCD1, BRI3BP, CCNA2, LARS2, CYP2C19, ARHGEF39, PNPO, CEACAM1, TPM2, DYSF, CYB5D1, PDLIM4, MAGEA12, LIMS2, PRMT6, CDK1, MTFR1, MCM2, PSMB8, DEPDC1B, HLA-DRB1, PRRX1, TKFC, SGO1, SPAG5, PTCD2, NCAPG, TIMM8B, TCN2, APOO, GNE, TRUB1, IGFBP7, CISD3, SLC12A4, ADAMTS10, NR3C1, ITGA7, PHGDH, SSPN, ATPAF1, LYPD8, SRSF8, MBLAC2, PLCE1, GJA4, KNTC1, CYP27A1, POSTN, RIN3, PID1, DLD, SPOCK3, PPP1R15A, CYBB, HLTF, CFB, MRC2, SNPH, TPX2, ENG, FLNC, ZEB2, GSTM4, MRPS33, ARHGAP23, FBLN5, GRPEL1, FYB1, ZNF367, NME4, PRKACB, TNFSF10, TGFB1, ADPRH, GNG5, CENPF, ARHGAP24, EMILIN2, AIMP2, PM20D2, ERI2, MEIS2, ARHGAP19, NTN4, EARS2, KCNN4, ASPM, ATP5PB, FARSB, COL4A2, RASSF3, FBXL17, DPH5, MAGEA2B, BICC1, TMEM220, SYNPO, PRPF38A, MMP14, ENOPH1, DLGAP5, STAT4, ABCC3, PRRG1, PEAR1, TACC3, TRMT10A, TFRC, ANKEF1, B3GALNT1, FHL1, FBLN1, CENPK, SATB1, TGFBR2, ALDH7A1, MYOF, PLA2R1, CNN1, CD44, TOMM22, CCNB1, HPR, DAB2, PODN, CYTH4, CSPG5, LMNB1, CDC45, DISC1, COL5A3, NUSAP1, TRIP13, COA4, BGN, PLPP6, MAGEA3, MRPS27, ANAPC13, GOT1, TTF2, ACY1, CKAP2L, MAD2L1, TIPIN, COL1A2, ARMCX2, IRAG1, PARPBP, ALOX15, THNSL1, RPP40, CD74, PDHX, KLHDC1, H2AZ1, MMACHC, MAGEA6, MELK, PIGX, LRRC58, UTP11, INPP1, MIS12, BRIP1, DPY19L2, ESPL1, LAMC2, MRPL37, SLC8A1, RNF187, CLPTM1
Column: 44321_2026_490_MOESM3_ESM.xlsx-Dataset_EV20-geneName

Genes (39): POLQ, TRPM8, RND3, ENDOD1, TP53BP1, TRPC1, VPS13A, SLITRK3, LGI2, SYTL2, FRAS1, XRCC2, THBS1, NEMP1, TMED10, ALG14, MYL9, SAMD12, SSR3, VSTM2L, PIGR, SOX9, EXOSC9, EEF2, CHI3L2, SERP1, STX5, PEX10, DDX11, HELLS, CRYL1, BRCA2, EEF1A1, CLEC2D, TRANK1, SSR2, TGM2, SCD5, H2AC25
Column: 44321_2026_490_MOESM3_ESM.xlsx-Dataset_EV22-gene

Genes (17): NEMP1, HELLS, MYL9, POLQ, CHI3L2, TRPC1, TGM2, CRYL1, VSTM2L, STX5, SLITRK3, TRPM8, DDX11, VPS13A, LGI2, THBS1, EEF2
Column: 44321_2026_490_MOESM3_ESM.xlsx-Dataset_EV23-Gene_name

Genes (9): POLQ, THBS1, TGM2, STX5, VPS13A, TRPC1, EEF2, TRPM8, LGI2
Column: 44321_2026_490_MOESM3_ESM.xlsx-Dataset_EV30-track_name

Genes (8): HELLS, SLITRK3, DDX11, VSTM2L, CRYL1, NEMP1, MYL9, CHI3L2
Column: 44321_2026_490_MOESM3_ESM.xlsx-Dataset_EV31-track_name

Paper: PMC13658804 (part 4 of 4)
